Paper: PMC10509226
Source: Rummagene, which extracts columns of genes from supplementary tables. Genes are given as human symbols even where the study used another organism, and not in the table's order.

Column: 41467_2023_41518_MOESM9_ESM.xlsx-Figure_5-5a
Caption: three-cell circuit of CAFs, TAMs and cancer cells. Source data are provided as a **Source Data**  Source Data
Genes (148): GRN, HLA-E, LGALS3, IL34, NRG1, PSAP, WNT5A, SEMA7A, IGF1, PTN, THBS2, CLSTN1, ADAM15, PTPRF, NENF, GSTP1, YARS1, DSG2, COL5A3, CSF1, CALR, CXCL10, TGFB2, CCN1, FGF7, PVR, CXCL2, LIF, EFNA5, VCAM1, VEGFA, TNFSF12, CXCL16, CD200, IL1B, FGF2, CXCL12, HBEGF, GPI, VEGFC, THBS4, LAMB1, SERPINE2, COL18A1, RTN4, COMP, NAMPT, TIMP1, RARRES2, MMP13, RPS19, CCN2, HSPG2, LAMC2, PGF, CNTN1, CRLF1, ADAM9, EFNB1, ADAM12, HAS2, PSEN1, CCL4, SFRP2, ICAM1, EFNB2, SPP1, PCDH7, TNFSF13B, VEGFB, DKK2, LAMA2, TGFB3, COPA, CCL8, TFPI, CXCL14, CD99, ANGPT1, SEMA3B, SERPINE1, A2M, NTN1, JAG1, NECTIN1, PTDSS1, FN1, SDK1, PF4, IL6, LAMB2, ARF1, CXCL1, MIF, ANXA1, GRP, FBN1, CFH, APOE, CCL11, HLA-DRA, HSP90B1, AIMP1, PLAT, TNC, WNT9A, SEMA3C, ITGB1, PLAU, CCL7, CADM1, GMFB, NUCB2, NID1, C3, HMGB2, TNFRSF11B, COL4A1, HEBP1, ADAM17, CMTM6, MANF, CDH2, EDN1, JAM3, PKD1, CCL24, TGFB1, HMGB1, GAS6, CCL2, LRPAP1, CALM1, APP, APLN, CCN5, PROS1, THBS1, CADM3, WNT2, PIGQ, INHBA, COL1A1, CD320, MDK, CXCL5, ADM, SERPING1
